Gene lists read by software from the paper's tables and supplementary files (Rummagene). Names were converted to human gene symbols, whatever the organism studied; row order is not kept.

Genes (7): CD4, F8, SLC25A5, F3, F7, PHF12, CD1A
Column: brainsci-14-00786.nxml-Table_2-Unnamed_0; brainsci-14-00786.nxml-Table_3-Unnamed_0

Paper: PMC11352628
